Paper: PMC6665953
Source: Rummagene, which extracts columns of genes from supplementary tables. Genes are given as human symbols even where the study used another organism, and not in the table's order.

Column: Data_Sheet_1.docx-1-Antibody_Dye_name
Caption: HLA-A, HLA-B and HLA-DR. A list of all HLA-typed cells is available in the **Supplementary Table 1**  Click here for additional data file
Genes (16): THY1, CD44, NT5E, ICAM1, ITGB1, CD80, CD8A, CD86, VCAM1, CD34, ALCAM, HLA-E, CD14, PECAM1, CD4, PTPRC

Column: fimmu-10-01716.nxml--Gene
Caption: PD-L2, PTGS1, HLA-G, and VCAM1. All of the used primer sequences are listed in **Table 1**  The Primer sequences of selected immunomodulatory genesIDO1LGALS9TLR3PD-L1PD-L2PTGS1HLA-GVCAM1HPRT
Genes (9): VCAM1, TLR3, LGALS9, IDO1, PTGS1, CD274, HLA-G, HPRT1, PDCD1LG2
